Paper: PMC10861516
Gene lists read by software from the paper's tables and supplementary files (Rummagene). Names were converted to human gene symbols, whatever the organism studied; row order is not kept.

Column: 41467_2024_45539_MOESM1_ESM.pdf-2-Unnamed_0
Genes (30): ACTG1, ARL1, CFL1, DPM1, EFHD2, GAPDH, HSP90AB1, HSPA8, HSPB1, KRT1, KRT10, KRT14, KRT16, KRT19, KRT2, KRT8, KRT9, MIMS1, PRDX1, SLC25A1, SLC25A10, SLC25A11, SLC25A3, SLC25A6, SSR3, TOMM22, TUBA1A, TUFM, TXNDC12, YWHAQ

Column: 41467_2024_45539_MOESM1_ESM.pdf-3-Unnamed_3
Genes (22): ALB, ANXA2, ARF4, ARHGEF17, CCSER2, CSF2RB, EEF1A1, FLOT1, MKKS, MTCH2, MYL12A, PGBD4, PSMD1, PTPMT1, RPL13, RPL27A, RPL38, RPS11, RPS3, TIMMDC1, TMCO1, UCK2

Column: 41467_2024_45539_MOESM1_ESM.pdf-4-Unnamed_3
Genes (14): CFL1, DCD, DPM1, EFHD2, KRT1, KRT10, KRT14, KRT2, KRT6B, KRT9, SLC25A10, SLC25A6, TUBA1C, TUFM

Column: 41467_2024_45539_MOESM1_ESM.pdf-5-Unnamed_3
Genes (25): ACTB, ANXA2, ARF4, CSF2RB, DSG1, HMCN1, HSPA8, HSPB1, KRT8, MIMS1, PGBD4, PLD2, PRDX1, RPS10, RPS14, SLC25A1, SLC25A11, SLC25A3, SRPRB, SSR3, TIMM21, TMEM70, TOMM22, TTC39C, YBEY
